Gene lists read by software from the paper's tables and supplementary files (Rummagene). Names were converted to human gene symbols, whatever the organism studied; row order is not kept.

Genes (9): FBXW7, NEDD4L, TNFAIP3, TRIM31, UBD, UCHL1, USP13, USP22, WWP2
Column: ijbsv20p3802.nxml-Table_2-Ubiquitinating_de-_ubiquitinating_enzyme

Paper: PMC11302871
